Paper: PMC2335121 (part 2 of 2)
Source: Rummagene, which extracts columns of genes from supplementary tables. Genes are given as human symbols even where the study used another organism, and not in the table's order.

Column: 1471-2164-9-173-S2.xls-Thyg-Unnamed_1
Genes (25): ADD2, ALDH2, CADM3, CALM2, CCNE1, CORO1C, CPLX1, FEZ1, FGFR4, GNG3, H2AC12, IRAK1, MCHR1, NRXN3, PCSK6, PECR, PHACTR3, PSD2, RNF157, SFTPD, SH3BGRL2, SLC13A4, SRRM2, TIMM8B, VARS2

Column: 1471-2164-9-173-S2.xls-Thyg-Unnamed_5
Genes (226): ACBD3, ADAM9, ADGRL3, AGRN, AGTRAP, AHI1, ALDH1A2, ALPG, AMFR, AMHR2, AMPH, ANGPT2, ANKS1A, ANKS6, ARAP2, ARHGEF12, ARHGEF19, ASH2L, ATP1A1, ATP6V0A4, ATP6V0E1, ATP6V1D, B4GALT1, BAZ2B, BCAR3, BMPR1A, BRD10, C14orf39, CANX, CARMIL1, CBY1, CDKAL1, CEBPZ, CELSR1, CEP170B, CHCHD6, CLDN8, CLEC4M, CNNM3, COG5, COL17A1, COMMD2, COX7A2L, CTPS2, CTTNBP2, CUX2, CXCL16, DDX50, DENND10, DFFA, DGCR2, DSP, DTNB, DUOX1, DUOX2, DUSP14, DYNC1I1, EDEM2, EEF1A1, ELOVL7, ENTREP1, EPAS1, EPB41L5, EPHX2, EPS8, EXOC6, F11R, FBXW10, FIG4, FOXJ3, FOXP1, FRZB, FUCA2, G2E3, GAS6, GCC2, GFOD1, GGA2, GINM1, GOLGB1, GRHL2, GRIK2, GRK3, GSK3B, HEBP2, HES1, HEXA, HHEX, HIVEP2, HNRNPH3, HSF4, HSP90AB1, IGBP1, IKZF4, IKZF5, ILDR1, INPP5D, KAT7, KDM5B, KIAA1217, KIF14, KREMEN1, LAMA2, LAMC2, LRIG3, LRP2, MAP2K1, MARCHF7, MARK1, MBIP, MECOM, MED14, MED21, MET, MGST1, MIS12, MORC4, MORN4, MRPS33, MRPS6, MTA3, MTMR4, MTMR7, MTO1, MTUS2, MUC15, NACA, NAGA, NDUFC2, NEO1, NHSL1, NIBAN2, NONO, NUP35, OCA2, ORC2, PAM, PATZ1, PDE10A, PDGFC, PGLYRP1, PGM5, PIGO, PIP4K2C, PLCB4, PLEKHA5, PLXNB2, POGLUT2, PPP4R2, PRKAA1, PRSS12, PTGFR, PTPRT, R3HDM1, RAB14, RAB15, RAD18, RAI14, RANBP3, RBBP7, RFK, RHOBTB3, RNF149, RNF38, RNLS, RPA1, RPL31, RUFY1, RYR2, SASH1, SBF2, SDC2, SEMA3D, SFTPB, SH3BGRL, SH3YL1, SINHCAF, SLC16A4, SLC17A5, SLC30A3, SLC7A4, SMAD1, SNAPC5, SNX25, SPTLC1, SQSTM1, SRSF11, SRSF9, ST7L, STAU1, STK24, STK38L, STXBP5, SUMF1, SYNJ1, SYPL1, TACSTD2, TBCE, TCFL5, TECTA, TERF2, TEX10, TEX11, TG, THEMIS, TIMP3, TLE2, TLK1, TMEM9, TMOD3, TOP1, TPO, TRDMT1, TRIM11, TSG101, TSHR, TUT7, TXNDC5, UBE2E3, WDR26, XPA, XYLT2, ZFHX3, ZFYVE1, ZMYM3, ZNF148

Column: 1471-2164-9-173-S2.xls-Adgc-Unnamed_5
Genes (11): AVPI1, BCAT2, CNIH1, ETV1, FADS2, LDHD, MRPL22, PRKAG1, RPS6KA6, STK16, TPK1

Column: 1471-2164-9-173-S2.xls-Adgm-Unnamed_5
Genes (8): CHGA, GAL, HOXB7, PCDH9, PNMT, SHC1, SLC18A1, TH

Column: 1471-2164-9-173-S2.xls-Livr-Unnamed_1
Genes (105): ACIN1, ADNP, AKR1B1, ANKRD10, APP, ATF2, ATP1B3, ATP2B4, ATP6V1F, B3GALNT1, BAD, BIN1, BORCS5, CALM2, CBX6, CCNI, CELSR1, CERS3, CHD3, CPNE1, CS, CSNK1E, CUX1, DNAJC8, DOCK9, DPYSL3, DSCAM, EFEMP2, FGD1, FHL1, FSTL5, GAS6, GDI1, GIT1, GLI3, GLS, GNB1, GRB2, GYG1, HDAC9, HK1, IGFBP6, ILF2, INPP5A, INPP5F, IPO5, IQCC, KAT6A, KCNK1, LFNG, LGALS1, MAP3K5, MAPK3, MBOAT2, MED24, MGAM, MLLT3, MYO5A, NAP1L4, NCAM1, NDRG1, NPR2, OXCT1, PI4KB, PKM, PLAGL1, PLEKHB2, PPM1E, PPP2R5C, PPP3CB, PRDX2, PRMT1, PRRC2A, RASGEF1C, RBKS, RCAN1, RGS3, RNASE1, RNF38, RPA1, S100A6, S100B, SH3BGR, SLC22A17, SLC25A12, SLC37A1, SLC4A5, SLC9A6, SNRPN, SORT1, TACC1, TCF12, TIMP1, TIMP2, TRIB2, TRIM32, TRPS1, TSC22D1, TUBB, UCK2, VWF, YWHAQ, ZBTB4, ZCCHC3, ZMIZ1

Column: 1471-2164-9-173-S2.xls-Livr-Unnamed_5
Genes (465): A1BG, ABCA8, ABCB10, ABCB11, ABCC2, ABCD3, ABHD5, ABTB2, ACAA2, ACAD9, ACADM, ACADSB, ACOX1, ACOX2, ACP2, ACSM3, ACTG1, ADH4, ADK, ADO, AFM, AGMAT, AGXT2, AHSG, AKAP6, AKR1C1, AKR7A2, ALB, ALDH1L1, ALDH2, ALDH4A1, ALDH7A1, ALDOB, AMACR, AMBP, AMT, ANG, ANGPTL3, ANKRD9, ANO1, APCS, APLF, APOA1, APOA2, APOA4, APOB, APOC3, APOC4, APOF, APOH, APOM, AQP9, AREL1, ARFGEF1, ARG2, ARHGAP26, ASCC3, ASL, ATG4A, ATIC, ATRNL1, BBX, BCO2, BDH1, BHMT, BTG3, C1R, C1S, C2, C3, C4BPB, C5, C6, C8A, C8B, C8G, C9, CALU, CARD14, CCL16, CD14, CD5L, CES3, CFB, CFH, CHRD, CHRDL2, CIDEB, CLDN1, CLDN10, CLDN14, CLDND1, CLPX, CLTRN, COASY, COL17A1, COL18A1, COLEC11, COMT, COQ6, COX11, CP, CPB2, CPN1, CPOX, CPS1, CREB3L3, CRIP1, CRLS1, CRP, CRYZ, CTH, CTSB, CTSV, CXCL12, CYB5A, CYP1A1, CYP1A2, CYP27A1, CYP2A13, CYP2C18, CYP2C19, CYP2D6, CYP2E1, CYP2U1, CYP3A4, CYP3A7, CYP4A11, CYP4F2, CYP4F3, CYP51A1, CYP7B1, DAO, DECR1, DECR2, DEFB1, DHCR7, DHRS1, DHTKD1, DIAPH2, DIO1, DLG2, DLG3, DMD, DOLPP1, DPP4, DPYD, DPYS, DPYSL4, DRC4, EBP, ECHDC2, ECHS1, ECI1, ECI2, EDA, EEA1, EFNA1, EPHX1, ERG28, ERLIN1, ETNK2, EVC, EVI5, EXT1, EXTL1, F12, F13B, F2, F5, F9, FAABTP, FBP1, FCGR2B, FETUB, FGA, FGB, FGG, FGL1, FLVCR2, FMO1, FMO3, FMO5, FN1, FOLR2, FRMPD4, FTCD, FURIN, GAMT, GARNL3, GAS2, GC, GCAT, GCDH, GCGR, GCHFR, GCKR, GCLC, GDF2, GJA10, GLYAT, GNG10, GNG12, GNMT, GOLIM4, GPC3, GPT2, GRHPR, GSTK1, GSTM4, GSTZ1, GUSB, HAAO, HABP2, HACL2, HAMP, HAO1, HAPLN3, HCN3, HDAC4, HDHD3, HEBP1, HGD, HGFAC, HHIP, HIBADH, HMGB3, HMGCL, HMGCS2, HMOX1, HOGA1, HOMER2, HPD, HPGD, HPN, HPR, HPRT1, HPX, HRG, HSD17B10, HSD17B11, HSD17B14, HSD17B2, HSD17B7, HSF2BP, HSPBAP1, HTR2C, IDH1, IDI1, IGF2, IGFBP1, IGFBP2, INHBA, INSIG1, ITGA9, ITIH1, ITIH2, ITIH3, ITIH4, KHK, KIF17, KLF9, KLKB1, KMO, KNG1, KYNU, LAMP2, LBP, LCAT, LGMN, LIPC, LMAN1, LMTK2, LNX2, LPIN2, LRG1, LRP5, MAFB, MAOB, MAP4K4, MARCHF7, MASP1, MAT1A, MBL2, MBNL3, MCCC1, MED8, MGAT2, MGMT, MGST2, MIA2, MIOX, MKNK1, MMP7, MMUT, MOGAT3, MRC1, MRPS17, MSMO1, MST1, MT2A, MTG2, MTHFD1, MTHFS, MTRR, MVK, MYCL, MYH15, MYO1B, NAGPA, NCK1, NECTIN3, NEK6, NEK7, NIPSNAP1, NLN, NMRK1, NOX3, NPHP3, NPHS1, NQO2, NR1I2, NR5A2, NRXN3, NSDHL, NUDT9, ORM1, OSBPL1A, OSBPL9, OTC, P2RX7, P4HB, PAH, PAICS, PANK1, PAX7, PCBD1, PCCA, PCDH15, PCK1, PCK2, PCSK6, PCTP, PDCD10, PDE4A, PDZD8, PECR, PGLYRP2, PGRMC1, PLA1A, PLA2G12B, PLG, PLPP7, PMM1, PMVK, PPARA, PPAT, PPIF, PRKCA, PROC, PROS1, PROX1, PSEN2, PTGR2, PTH1R, PTP4A1, PTP4A2, PXMP2, PYGL, QPRT, RARRES2, RBBP9, RBKS, RBP4, RBP5, RCL1, RELCH, REV3L, RGN, RHBG, RIDA, RIPK3, RNF128, RNF14, RNF157, RORC, SAR1B, SC5D, SCLY, SCN2A, SEC14L2, SEC23A, SEC24A, SEC31A, SELENOP, SELP, SEMA4G, SERPINA1, SERPINA3, SERPINA5, SERPINA6, SERPINA7, SERPINC1, SERPIND1, SERPINF2, SERPING1, SETDB1, SHMT1, SIGMAR1, SLC10A1, SLC17A1, SLC22A1, SLC25A1, SLC25A13, SLC2A2, SLC30A5, SLC31A1, SLC38A4, SLC39A14, SLC40A1, SLC66A1, SLCO1A2, SLCO2B1, SMPD1, SORD, SPP2, SQLE, ST6GAL1, STAT3, SUCLG2, SUGCT, SULT2A1, TAT, TDO2, TF, TFR2, TGDS, THAP1, THNSL1, TM7SF2, TMBIM6, TMEM181, TOR1A, TRIM26, TRPM7, TSPAN32, TSPAN6, TST, TTR, UBA5, UGP2, UGT2A1, UGT2B17, UPB1, UPP2, USH2A, UXS1, VKORC1, VTN, XYLB, YIF1A, ZDHHC21, ZNF365, ZNF514, ZPR1

Column: 1471-2164-9-173-S2.xls-Stom-Unnamed_5
Genes (102): ADAM28, ADH5, AGPAT1, ALDH18A1, ARHGEF16, ATP11B, ATP4A, ATP4B, ATP8B1, BACE2, BARX1, BPIFB1, C6orf52, CA2, CA9, CASK, CASP6, CDC42EP5, CDH1, CDKAL1, CFD, CFTR, CKAP4, CNOT2, COPG1, CPD, CREB3L4, CTNNA3, CTNND1, DAB1, DMD, EHF, ELK4, EPB41L4B, EZR, FERMT1, FIBCD1, FLRT3, FOXA1, FOXA2, FOXA3, FOXQ1, FUT1, FUT2, FXYD3, FYRD1, GALNT3, GALNT7, GATA4, GFPT1, GFUS, GKN1, GLOD4, GMDS, GOLM1, HPSE2, HTATIP2, ITGA2, KCNK10, KIF13B, LPAR2, LRBA, LRP10, MAL, MFGE8, MLPH, MUC1, NAGLU, NANS, NDRG1, NQO1, OSBPL3, OVOL2, PAK4, PAPSS1, PELI2, PGA5, PLA2G10, PRKCI, PYCR1, RAB11A, RASGEF1C, RECQL5, SEC23IP, SERINC2, SGMS1, SLC35A3, SOCS6, SPDEF, SYT1, SYTL2, TC2N, TCF21, TCN1, TFF2, TJP3, TMPRSS2, TNFRSF21, TRPM3, VSIG2, XBP1, ZDHHC2

Column: 1471-2164-9-173-S2.xls-Ileu-Unnamed_1
Genes (34): ADHFE1, DISC1, FAM219A, FBXW4, FECH, FIS1, HABP4, HOMER2, HSPB2, KLF15, LARGE1, MAP1LC3B, MGRN1, MYH4, NALCN, NDRG2, NPHP1, OPHN1, ORC3, PEG3, PER1, PKP4, PLCD3, PLOD1, PPOX, RHBDL1, SPART, TCEAL2, TCEAL4, THOC1, TNS2, WDFY3, ZBTB47, ZFAND3

Column: 1471-2164-9-173-S2.xls-Ileu-Unnamed_5
Genes (382): ABHD17A, ABRACL, ACE, ACP5, ADGB, ALPG, ALYREF, AMN, ANP32B, ANPEP, ARHGAP17, ARHGAP27, ARPC1B, ARPC3, ARPC4, ARPC5L, ASF1B, ASPM, ATAD1, ATF2, ATP5ME, ATP6V0A2, ATR, AURKA, AURKB, BAZ1A, BCL10, BIRC3, BIRC5, BLNK, BRI3BP, BTN2A1, BUB1, BUB1B, CASKIN1, CBFB, CCDC50, CCL19, CCL25, CCNA2, CCNB1, CCNB2, CCNB3, CD19, CD3G, CD40, CD74, CDC20, CDC42, CDC45, CDC6, CDCA2, CDCA3, CDCA5, CDCA7, CDX2, CENPF, CENPI, CEP44, CEP55, CGAS, CHAF1A, CHAF1B, CHEK1, CHRAC1, CKAP2, CKS2, CLASRP, CLCA1, CNDP2, CNNM4, CNOT2, COMMD4, COMMD7, CORT, CR2, CSTF2, CTCF, CTRL, CTSS, CXCL13, CXCL2, CXCL6, CXCL8, CXCL9, CXXC1, CYBB, DBNL, DDX39A, DEPDC1B, DHFR, DHX15, DIAPH2, DIS3, DIXDC1, DKC1, DLGAP5, DNAJC14, DNMT1, DONSON, DPEP1, DUT, DZIP1, EAF2, ECT2, EIF2S1, ELAVL1, ELOVL5, ENPEP, ERVW-1, ESPL1, ETHE1, EWSR1, EXOSC3, EYA3, EZH2, F2RL1, FABP6, FANCM, FBXO5, FCF1, FCGBP, FCHSD2, FIP1L1, FRMD3, FUNDC1, GBP1, GBP2, GCG, GIT2, GM2A, GP2, GPR160, GUCA2A, GUCY2C, H2AC12, H2AZ1, H2AZ2, HCN1, HDAC8, HELLS, HLA-DMA, HLA-DMB, HLA-DQA1, HLA-DQB2, HLA-DRA, HLA-DRB4, HMGB2, HMMR, HNRNPA3, HNRNPAB, HNRNPM, HOXB6, HSD17B12, HSPA14, ICAM1, ICOSLG, IFI30, IGF1, IL18BP, ILF2, IRF8, ITLN2, ITPKC, JPT1, KCNK9, KHDRBS1, KIF11, KIF15, KIF20A, KIF23, KIF2C, KIF4A, KPNA2, LGALS2, LMNB2, LSM4, LSM5, LSM6, MACROH2A1, MAD2L1, MAGOH, MAP2K5, MBD2, MCM2, MCM4, MCM5, MCM6, MCM7, MCPH1, MCUR1, MEF2B, MELK, MEP1B, MIS18A, MISP, MMP1, MMP3, MOB1B, MPP1, MRM2, MRPL1, MRPL35, MRPS16, MS4A12, MSH6, MTA2, MYBL2, MYO1A, NAAA, NASP, NDC80, NEK2, NEXN, NOLC1, NOP56, NPM3, NR2C1, NSD2, NSUN2, NT5M, NUDT21, NUP107, NUP155, NUSAP1, OAT, ORC1, OSTF1, PA2G4, PABPC1, PAPOLA, PCLAF, PCNA, PDS5B, PDSS1, PI3, PLAGL2, PLEKHF2, PLK1, PLK4, PLSCR2, POLD4, POLE2, POLQ, PPM1F, PPP1R14D, PRAP1, PRC1, PRDX1, PRKCA, PRKG2, PRP4K, PRPS1, PSMA1, PSMA2, PSMA6, PSME1, PSME2, PTBP1, PTGR3, PTPN18, PTPN2, RAB35, RABGAP1L, RACGAP1, RANBP2, RBM14, RBM17, RBMX, RBP2, REG4, RFC3, RFC5, RGS1, RMC1, RNF4, RPL18, RPL23A, RPL26, RPL36AL, RPL7L1, RPL8, RPS11, RPS16, RPS21, RPS26, RPS5, RPS6KA1, RPS7, RPS9, RPSA, RRM1, RRM2, RSBN1L, SATB2, SBNO1, SCIN, SEH1L, SELENOH, SF3A3, SFN, SHCBP1, SHKBP1, SKA1, SLC13A1, SLC1A1, SLC25A24, SLC25A29, SLC25A5, SLC26A3, SLC35F2, SLC39A11, SLC5A1, SLC7A9, SLCO1B1, SMC1A, SMC4, SNRPA1, SNRPB2, SNRPD1, SNRPD2, SNRPD3, SNRPE, SNRPF, SNRPG, SP1, SPAG5, SPINK1, SPTBN1, SRSF1, SRSF2, SRSF3, SRSF7, SSB, STK24, SUPT4H1, SUSD3, TACC3, TAF5, TANK, TARDBP, TCEA1, TCF19, TDRD7, TENT4B, TFDP1, TFF3, TINAG, TK1, TMC5, TMPO, TOP1, TOP2A, TOPBP1, TPM3, TPX2, TRA2B, TRIM11, TRIM31, TRIP13, TRPC5, TUBB, TXNRD1, TYMS, U2AF1, UBD, UBE2I, UBE2J1, UHRF1, USP1, USP37, VAV1, VPS45, VRK1, WDHD1, WDR12, XPNPEP2, YEATS4, YY1, ZDHHC7, ZNF207, ZNF322

Column: 1471-2164-9-173-S2.xls-Fatb-Unnamed_1
Genes (5): ABCC4, HSPA4, MAPK8, SREBF2, TFDP1

Column: 1471-2164-9-173-S2.xls-Fatb-Unnamed_5
Genes (36): ACER3, ADHFE1, ADIRF, AIFM2, AKT2, ARL4A, CAV2, COL5A3, CRK, DDHD1, ELMOD3, EMP1, FABP4, GPX4, HOXA10, IRS2, LAMC1, LATS2, LETM2, LPIN1, LPL, LRRIQ1, MAPKAPK5, ME1, MPC1, PIAS2, PMPCB, RNF138, SECISBP2, SPART, TALDO1, TECR, TGOLN2, USP44, VKORC1L1, YAF2

Column: 1471-2164-9-173-S2.xls-Fata-Unnamed_5
Genes (15): BGN, DCXR, DPYD, ELN, FBLN5, ITGB5, LTBP4, MGAM, MORF4L1, NFIB, PRRX2, RNGTT, SH3GL1, SH3PXD2A, SRPX

Column: 1471-2164-9-173-S1.xls-ecto-Unnamed_1
Caption: for being mixed tissues and blood, for outlier. The complete list in additional file **1**  Additional file 1List of extreme probes for each of the tissues grouped according to the three embryonic layers. Ectoderm tissues were olfactory bulb, both hypophyses, pineal gland and hypothalamus; mesoderm comprised fat and muscle tissues; and endoderm, liver, stomach and ileum. An extreme probe for a given group was defined as one where all expression values in the tissue group were either higher or lower than the values in the rest of tissues (Material and Methods). The marginal difference is the difference between the maximum value of the extreme probe in the group of tissues under consideration and the minimum value in the rest of tissues (when marginal difference is negative) or between the minimum value in the group and the maximum value in the rest of tissues (a positive difference). Thus, a negative marginal diference means that the gene is underexpressed; a positive marginal difference, overexpressed. There are two sets of columns for negative and positive marginal differences, respectively  Click here for file
Genes (63): ACADS, BAG1, BRI3, C4BPA, CCL21, COL14A1, CSNK2A1, CYSLTR2, DPP4, DRC4, ECHDC2, ECM1, EHD1, EIF2B1, EIF4E2, EIF4EBP1, ELOA, ETHE1, EXT1, FAP, FLII, HOXA3, HOXB3, HOXB4, IKBKG, IMPA2, ITGA5, ITGB3, LYVE1, MAP3K11, MED8, MFAP4, MORF4L1, MRPL52, MRPS18B, MSRB1, MYL9, NR2F6, PABPC4, PDHA1, PDLIM1, PHB1, PLCB3, PNPLA7, POLD4, RBMS2, RNF14, RNPEPL1, RORB, RREB1, SLC16A10, SMTN, SNAP29, SRD5A2, SUCLG1, TCIRG1, TIMM50, TMEM11, TPM2, UGT2B11, USH2A, UTP14A, WDR5

Column: 1471-2164-9-173-S1.xls-ecto-Unnamed_5
Genes (347): AASDHPPT, ACSL6, ADAM18, AGTR2, AKAP11, AMPH, ANKRD17, AP1G2, APBB1, APLP1, ARHGAP15, ARL3, ARL8A, ARMC8, ARMCX2, ARMCX4, ARNT2, ARSB, ASTN1, ASTN2, ATE1, ATF2, ATP1B2, ATP2C1, ATP6V0E2, ATP6V1A, ATP6V1B2, ATP6V1G2, ATP9A, ATRX, ATXN10, ATXN7L3, B3GNT6, BAALC, BEND6, BEX2, BEX3, BEX4, BMERB1, BTAF1, BTRC, C14orf132, C1QTNF7, CA11, CACNA2D1, CACNB2, CADM1, CADPS, CALCR, CAPRIN2, CAPS2, CBARP, CBX6, CDC42BPA, CDKL5, CELF4, CEP41, CHCHD6, CHD6, CHFR, CHGB, CHN1, CLDN11, CLSTN1, CNNM1, CNTN1, CNTNAP2, COL11A1, CPD, CPNE4, CPT1C, CRBN, CTNNA3, CTR9, CTSZ, CXXC4, DBN1, DCLK1, DCTN6, DDX24, DDX25, DDX5, DGUOK, DIRAS3, DKK3, DLGAP1, DNAH11, DNAJA1, DNAJB2, DNAJC6, DPP10, DSE, DUSP29, DZANK1, DZIP1, EBNA1BP2, EDAR, EFNA5, EFNB3, ENO2, FAIM2, FAXC, FBXL16, FBXL2, FBXO7, FEM1B, FGF12, FKTN, GABRG1, GABRG2, GAP43, GDI1, GET1, GLMN, GNAO1, GNAS, GNB1, GNB5, GNG3, GOT2, GPM6A, GPR107, GPR158, GPRASP1, GPRASP2, GRID1, GRIK2, GRIK5, GSPT2, GSTA4, GTF2I, HDAC4, HERC3, HNRNPLL, HPCAL4, HSF2, HSP90AA1, HSPA13, IFT22, IFT25, IL4R, IMMP2L, INA, INCENP, ITSN2, KCNT1, KIF1A, KIF3A, KIF3B, KIFAP3, KIFBP, KLHL10, KLRG1, LEPROTL1, LMBR1, LNX1, LPP, LRP11, LRP1B, LRP8, LSAMP, LYPLAL1, MACROH2A2, MAGED4, MAGEH1, MAN1A1, MAP1A, MAP1B, MAP2, MAP2K5, MAP6, MAPK8IP1, MAPRE2, MECP2, MEGF9, MIXL1, MOB4, MORN4, MPPED2, MRAP2, MT3, MYO5A, MYT1L, NALCN, NAP1L2, NAP1L3, NBEA, NCAM1, NCAN, NDFIP1, NDRG3, NDRG4, NEFL, NEFM, NELL2, NISCH, NLRP12, NOLC1, NPTXR, NRCAM, NRG2, NSF, NUDT21, OLFM1, PACSIN1, PAFAH1B1, PAFAH1B2, PAK3, PAPOLA, PARN, PCDHGA4, PCGF5, PCSK1N, PDE4D, PDE8A, PIN4, PITPNC1, PJA1, PJA2, PKHD1, PLAC1, PLEKHB1, PNMA1, PPFIA2, PPM1E, PPP2R2B, PRDM5, PRKAG3, PRKAR1B, PRKG1, PRNP, PSIP1, PSMB2, PTK2, PTPN22, PTPN4, PTPRT, PTPRZ2, RAB39B, RAB6B, RASGRP4, REEP2, RFX4, RHBDD2, RIMS1, RIMS2, RNF11, RNF146, RPN2, RTL6, RTN1, RYR2, S100B, SALL2, SCAMP1, SCAMP5, SCAPER, SCG2, SCG3, SCG5, SCN3A, SCOC, SCRN1, SEZ6L2, SH3GL3, SHLD2, SHTN1, SKP1, SLC22A17, SLC24A5, SLC25A14, SLC26A11, SLC30A9, SLC39A6, SLC3A1, SLC6A15, SMARCA1, SMARCAD1, SNAP25, SNAP91, SNRPN, SRGAP2, SRPK2, ST8SIA3, STARD3NL, STEAP2, STMN3, STRN3, STX7, STX8, STXBP1, STXBP5L, SYCP1, SYNGR1, SYP, SYT1, SYT11, SYT13, SYT4, SYT5, TBC1D22A, TCEAL9, TDO2, TERF2IP, TGFBR3, THOC5, TMC1, TP53BP1, TRAPPC2, TRAPPC6B, TRIM2, TRIM35, TRIM37, TRIM44, TRIM9, TRPC1, TSC22D1, TSPAN7, TSPOAP1, TTC3, TTC8, TUSC3, UBE2N, UCHL1, USP11, USP33, USP46, VAMP2, VAMP4, WASF1, WASF3, WDR17, WDR47, WDR6, WNT4, XRCC1, YWHAH, YWHAQ, ZDHHC2, ZMYM3, ZMYM4, ZNF268, ZNF462, ZNF502, ZNF512, ZNF530, ZNF571

Column: 1471-2164-9-173-S1.xls-meso-Unnamed_1
Genes (83): ADAMTS9, ADISSP, AGTR2, AHNAK, AKT2, AREL1, ATP2A2, BCL2L13, CAV1, CD93, CDH5, CEP78, CERK, CHRNA1, CIDEA, COL21A1, COX4I2, CREB5, CUTA, CXADR, DLG3, DMRT1, DUSP22, EBF3, EIF4EBP1, EMILIN3, ERP29, FBLN5, FBN1, FILIP1, GNE, GRIK2, HMGCR, HOXC9, HOXD9, ITGA7, KCNK10, KIF1B, LAMA2, LAMC1, LHX6, LMCD1, LOXL2, LPIN2, MAP7, MFAP2, MFAP5, MIF, MLLT10, MRPS9, MTCP1, MYOC, NAV1, NDUFS1, NEK2, NFIB, ORMDL1, PDGFRB, PECAM1, PRRX1, PSMC2, RAB4A, RASIP1, RCBTB1, RDH11, RHPN2, ROBO2, RRAS, SEC23B, SESN1, SH3GLB1, SH3YL1, SHROOM2, SIDT1, SLC7A11, SOX18, SRPX2, TEAD4, THBS4, THRB, TNXB, TOX3, ZNF106

Column: 1471-2164-9-173-S1.xls-meso-Unnamed_5
Genes (12): CAV1, CAVIN1, CUTA, HOXD8, LAMC1, MEOX2, PECAM1, PRRX1, RNF146, SGCD, SGCG, UCP3

Column: 1471-2164-9-173-S1.xls-endo-Unnamed_1
Genes (28): AMOTL1, ANK2, APOD, DNAJA4, FAM219A, FAXC, GALNT16, HEY1, HSPA12A, ITM2A, KCNB1, KIAA0408, KIF3C, KIFBP, KLC1, MBP, MPPED2, MYH10, NDN, NPR2, NTRK2, PALM, PCDHB15, RRAGD, SLC16A9, TGFB2, TRIO, ZNF423

Column: 1471-2164-9-173-S1.xls-endo-Unnamed_5
Genes (41): ATP8B1, C4BPA, C4BPB, C5, CAPN15, CASP6, CFB, COQ6, DSG2, DSP, EDEM1, ELMO1, EPB41L4B, ERBB3, FADD, FOXA3, FYRD1, GALE, GATA6, GFI1B, GJA10, GMDS, GSTA1, HNF4A, HPGD, HSD17B2, LAD1, LYN, MGAT4B, NAT1, NHERF1, PLEC, PLS1, RASSF7, SDC1, SLC31A1, TCF21, TMPRSS2, TRAM1, TXNDC17, XYLB

Column: 1471-2164-9-173.nxml--Symbol
Caption: respectively. The complete lists together with tentative annotations [26] are in Tables 3 and **4**  Differentially expressed genes between breeds at FDR < 0.05PTGS2Q8NHG7ATP6V1G2SSX2IPSEMA3ADATF1IGHMHLA-BARMCX1TLK2FSTL4Q8N5E3TFCP2HLA-AGOLPH4ECHDC1GPM6BC21orf88PLK2Q9NV98LYZRAB18ZNF12SFRS2IPSYN3DLC1DDX17KCMF1MTCH2CKAP4BVES
Genes (26): ARMCX1, ATP6V1G2, CKAP4, DDX17, DIDO1, DLC1, ECHDC1, FSTL4, GOLIM4, GPM6B, HLA-A, HLA-B, KCMF1, LYZ, MTCH2, PLK2, POPDC1, PTGS2, RAB18, SCAF11, SEMA3A, SSX2IP, SYN3, TFCP2, TLK2, ZNF12
